Source: Rummagene, which extracts columns of genes from supplementary tables. Genes are given as human symbols even where the study used another organism, and not in the table's order.

Genes (7): PLA2G6, LRRK2, POLG, ATP13A2, PARK7, TFAM, PINK1
Column: PD2011-716871.nxml--Mutation
Caption: PD needs further study, since a large-scale study does not support this hypothesis [134] (**Table 1**)  Summary of mutations and links to mitochondrial dysfunction and PDα-synucleinParkinPINK1DJ-1Omi/Hrta2LRRK2ATP13A2PLA2G6TFAMPOLG1

Paper: PMC3065167
